Source: Rummagene, which extracts columns of genes from supplementary tables. Genes are given as human symbols even where the study used another organism, and not in the table's order.

Genes (9): CXCL10, CCL2, CRP, CD4, CCL3, IL10, IL6, CXCL9, CCL4
Column: MI2014-198413.nxml--Measurement
Caption: between CD4+, VL, and the various biomarkers in the pre-HAART group are shown in **Table 2**  Most significant correlations in the HIV-infected pre-HAART group [n = 20] (paired values represent the correlation coefficients with the corresponding P values in parentheses)CD4VLIFN-αTNF-R1sCD14CXCL9IL-6IL-10IFN-γCXCL10CCL2CCL3

Genes (9): CXCL10, CCL3, MLC1, IL6, CXCL9, CD4, IL10, TNFRSF1A, CCL2
Column: MI2014-198413.nxml--Unnamed_0

Paper: PMC3997875
